Paper: PMC8965107
Gene lists read by software from the paper's tables and supplementary files (Rummagene). Names were converted to human gene symbols, whatever the organism studied; row order is not kept.

Column: jcav13p1630s1.xlsx-Information_of_MS-Unnamed_5
Caption: Supplementary table 1  Click here for additional data file
Genes (382): GCC1 ASS1 NR2F2 NQO1 SOX2 NFAT5 GPC4 DIPK2A CNTN1 TSPAN13 MITF PARP4 PLSCR1 ANXA8L1 ARVCF LRRFIP1 FLNB CTSZ TUBB4B ACSS1 TP63 ARHGEF1 FN1 EHD2 FLII MT1X SEPTIN11 WASHC4 CORO1A WARS2 LRATD1 IFIT3 MBNL2 TANK PDXK INPP4B ABCC3 COG6 RAC2 SAMHD1 F3 TPM3 TBC1D2 TTC9 SEZ6L2 SNCG AFAP1L2 ATG3 KLK5 C6orf132 TRIM16 SLC16A1 LRRC8D TRIM29 SERINC5 S100A4 RNASEL S100A2 TRIM25 STAP2 SEPTIN9 CENPV CAVIN2 CRLF3 IGFBP3 BRI3BP DDX60 CALML3 FTL TTC9C ALPG PAPSS2 ANXA11 HELZ2 ISG15 TAF12 TGFBR1 GLUL LY6D STOM CAPG PIP4K2C VTCN1 ITGA6 ABCC10 ATG16L1 RABL6 GSTP1 CNN2 COA7 CPPED1 IGF2BP1 TP53I3 SFN MGST1 ZNFX1 CRABP2 NCBP2AS2 AGR3 SERPINB6 LCN2 SMAD3 SLFN5 HCAR2 FZD2 HLA-A UBE2M PTPN12 INAVA SEPTIN6 FZD7 IST1 RFTN1 DHX58 ARL2BP ZBBX HLA-C SH2D3A SERPINB1 COG2 ALDH1A3 ACTN1 CD81 SCML2 ACTR1A PLIN4 MYH14 TPM4 GBP2 TUBB6 MYH9 IFI16 MYO18A EXTL3 NT5C2 NXN INPP1 GIT2 CISD1 MAGI1 HSPA2 WRN GDAP1 VAT1 PTER HDGFL3 PSMB9 TRIM22 MAPRE3 FKBP10 ABTB1 RELB CALD1 MAP2K1 DNM2 TUSC3 YTHDC2 MGP ACSF2 MAP4 RPS6KA4 CASP7 JAG2 TEP1 GALNT6 TACC2 FGD6 CLIC3 MANEAL KLK6 AGR2 PPIP5K2 NCOA7 ANXA8 OPLAH HS1BP3 ST3GAL4 ITGB6 LGALS9 PLIN3 SDCBP2 ZNF263 TNFAIP2 RIGI GPN1 ADNP2 NADSYN1 PDLIM5 TEPSIN PYCR1 ATG12 B2M SLC39A10 HEBP2 ADIRF SLAIN2 EHD4 CNDP2 COMMD2 DTNBP1 UQCC2 PYCARD HSPB8 S100A7 MVP S100A6 ATG7 TMEM205 MYD88 OPTN ZNF462 IL18 PKM ILK CYP1B1 TAP1 ABAT DCTN5 IAH1 GPNMB POFUT1 MYL12A ANXA4 ABCC2 FZD1 TIMP3 EML2 VIM MX2 TSC22D2 IBTK PROSER2 GNG4 CACHD1 DKK1 DERA CDCA5 AK1 MBLAC2 TRIM21 IFIT1 ZNF512B REPIN1 NECAP2 RIOK3 SPRR1A RIN2 TYSND1 ANXA3 IFIT2 PDXDC1 DDX60L HK2 SYTL2 CCDC146 NANS BCAT1 BCAR1 PEG10 AAK1 CAP1 TRPV4 TRAFD1 SPTBN4 CASZ1 MELTF HMGA2 EXTL2 DYNC1LI2 MCC OAS2 KLC3 OAS3 SCEL YWHAH KCTD1 ADGRL2 NKIRAS2 ACSL4 DST BNIP3 NFKBIB CSF1 FAM114A1 NIPSNAP2 PFKFB2 ALDH3A1 LIMCH1 PKN1 SERPINB5 XPR1 MVD ARHGDIA FBLIM1 OAS1 PARP10 ICAM1 ARRB1 HERC4 CA2 WBP2 COG3 IQGAP3 TMEM94 IFIH1 SPPL2A H1-3 CEACAM1 CEACAM5 SRI SPAG9 HSPB1 IL1RN CSRP1 MUC16 TAGLN2 ZMYM4 STAT1 SAMD9L CHMP3 CALB2 SLC26A6 C1orf116 UPP1 ALPP CXXC5 MDK ITPA PDLIM4 HEATR3 COL17A1 PRSS23 ENPP1 CHMP2A ATAD2 PTMS SLC26A2 GNB4 CDKN2B SH3BGRL3 ABRAXAS2 STARD13 PAPSS1 AGFG2 IVL XAF1 SLITRK6 PAK2 PRXL2A UGP2 GHDC EPHA4 CHCHD2 SMPDL3B RNF213 IRS2 ACAA2 ALCAM EFHD2 TMCC3 CTTN OASL PTK7 S100P FRRS1 SULT1A1 FREM2 ARHGEF10L WASHC3 RPS6KB1 CDC42EP4 N4BP1 EIF2AK2 PYGB C19orf33 PTGR1 HABP4 KIAA0319L CAMK2G CLU PM20D2 GAK
